Paper: PMC11488300
Gene lists read by software from the paper's tables and supplementary files (Rummagene). Names were converted to human gene symbols, whatever the organism studied; row order is not kept.

Column: ACEL-23-e14240-s002.xlsx-Sheet1-human_gene
Genes (775): AAK1, ABI3, ACER3, ACLY, ACVR1B, ADAM17, ADAM9, ADAR, ADCK5, AGT, AIM2, AKR1B1, AKT1, ALCAM, ALDH1A1, ALDH1A3, ALOX15B, ANG, ANGPT1, ANGPTL4, ANKRD22, ANXA3, AOPEP, AP3M2, APOBEC3A, APOL1, AR, AREG, ARHGAP17, ARID3A, ARL8B, ARPC1B, ASF1A, ASPH, ATF7IP, ATM, ATP6AP2, ATP6V0B, ATP6V0D1, ATP6V1E1, ATP6V1G1, ATP8A1, AURKA, AXL, B2M, B4GALT6, BAG1, BAG3, BASP1, BATF2, BAZ1A, BCL2L1, BCL6, BCLAF1, BEX3, BHLHE40, BLK, BLVRA, BMI1, BMP2, BMP6, BRAF, BRCA1, BRD7, BST2, BTG1, BTG3, C1S, C3, CABYR, CAPZB, CASP8, CAV1, CAVIN1, CBX7, CBX8, CCL1, CCL13, CCL16, CCL2, CCL20, CCL24, CCL26, CCL3, CCL3L1, CCL4, CCL5, CCL7, CCL8, CCN1, CCN2, CCN4, CCNB1, CCND1, CCR1, CD164, CD274, CD300LF, CD44, CD55, CD68, CD86, CD9, CDC25B, CDK1, CDK18, CDK2AP1, CDK4, CDK6, CDKN1A, CDKN1B, CDKN1C, CDKN2A, CDKN2AIP, CDKN2B, CDKN2D, CEBPB, CEBPD, CENPA, CEP170, CFLAR, CGRRF1, CHEK1, CHMP5, CIMAP1B, CIP2A, CITED2, CKB, CLTB, CMPK2, CMTR1, COL1A2, COL3A1, CPEB1, CPNE2, CREG1, CRYAB, CRYZL1, CSF1, CSF2, CSF2RB, CSF3R, CSNK1A1, CSNK2A1, CSRP3, CST4, CTNNA1, CTNNAL1, CTNNB1, CTR9, CTSA, CTSB, CXCL1, CXCL10, CXCL12, CXCL14, CXCL16, CXCL2, CXCL3, CXCL8, CXCR2, CYCS, CYP1B1, CYSLTR1, DAB2, DCLRE1C, DCXR, DDB2, DDX1, DDX17, DDX21, DDX60, DDX60L, DEK, DGCR8, DHCR24, DHX58, DHX9, DKK1, DLX2, DNAJC2, DOCK4, DPP4, DPY30, DRAP1, DTX3L, DUSP16, DUSP3, DUSP6, DYNLT3, E2F1, E2F4, EDN1, EEA1, EFHD2, EGF, EGFR, EGR1, EHD4, EHF, EIF2AK2, EIF2B1, EIF2S2, EIF3A, ELF1, ELK4, ENDOG, EPHA3, EPS15, EPSTI1, EREG, ERRFI1, ESM1, ETS1, ETS2, ETV7, EXTL3, EZH2, F3, FABP4, FABP7, FAS, FASTK, FBLIM1, FBXO31, FBXO6, FGF1, FGF2, FGF7, FGL2, FILIP1L, FMNL2, FN1, FNDC3A, FOS, FOSL1, FOXM1, FOXO3, FRRS1, FUBP1, FUCA1, FXR1, FXYD5, G6PD, GAB2, GAPDH, GATA4, GBP1, GDF15, GEM, GKN1, GLB1, GLRX, GMFB, GMFG, GNG11, GPD2, GRK6, GSN, GTF2H2, GUK1, GUSB, HADH, HADHB, HBS1L, HDAC1, HDAC4, HDAC9, HELZ2, HEPACAM, HERC5, HERC6, HESX1, HGF, HIF1A, HIVEP1, HJURP, HK3, HLA-A, HLA-E, HLX, HMGB1, HMOX1, HPS5, HRAS, HSF2, HSH2D, HSPA2, HSPA5, HSPB2, HTATIP2, HTR2B, ICAM1, ICAM3, ID1, ID2, ID4, IDH1, IFI16, IFI27, IFI30, IFI35, IFI44, IFI44L, IFI6, IFIH1, IFIT1, IFIT2, IFIT3, IFIT5, IFITM1, IFITM2, IFITM3, IFNG, IFT22, IGF1, IGFBP1, IGFBP2, IGFBP3, IGFBP4, IGFBP5, IGFBP6, IGFBP7, IGSF3, IL10, IL13, IL15, IL18, IL1A, IL1B, IL1RN, IL2, IL32, IL5, IL6, IL6ST, IL7, ING1, ING2, INHA, INHBA, INTS12, IQGAP1, IQGAP2, IRF1, IRF2, IRF3, IRF5, IRF7, IRF9, ISG15, ISG20, ITGA2, ITGAM, ITGAV, ITGB2, ITGB4, ITPK1, ITPKA, ITPKB, ITSN2, JUN, KCNJ12, KDM5B, KIAA1958, KITLG, KL, KLF2, KLHDC7B, KMO, LAG3, LAMA1, LAMP1, LAMP2, LAMP3, LAP3, LATS1, LCP1, LDB2, LEPROT, LGALS3, LGALS3BP, LGALS9, LIF, LIMA1, LIMK1, LIPA, LMAN1, LMBRD2, LRP1, LRRC58, LY6E, LYN, LYSMD2, MAD2L1, MAFG, MAGOH, MAGOHB, MAP1B, MAP1LC3B, MAP2K1, MAP2K2, MAP2K3, MAP2K6, MAP2K7, MAP3K10, MAP3K6, MAP4K1, MAP4K3, MAPK12, MAPK14, MAPKAPK5, MARCKS, MAST1, MATK, MCFD2, MCL1, MCRS1, MDH1, MDM2, MECP2, MIF, MMP1, MMP10, MMP12, MMP13, MMP14, MMP2, MMP27, MMP3, MMP8, MMP9, MOB3A, MORC3, MPI, MRC1, MRPL11, MS4A4A, MSRB1, MVK, MX1, MX2, MXD4, MYC, MYLK, N4BP1, NADK, NAGK, NANOG, NAP1L1, NAP1L4, NAV3, NCEH1, NCOA7, NDEL1, NDN, NDRG1, NEK1, NEK4, NEK6, NFE2L2, NGFR, NINJ1, NME2, NMI, NOTCH3, NOX4, NPC2, NRG1, NRP2, NTN4, NUAK1, NUDT2, OAS1, OAS2, OAS3, OASL, OLFML3, OPTN, OTOF, OTX2, P2RX4, PAK4, PAPPA, PARP1, PARP10, PARP12, PARP14, PARP4, PARP9, PATZ1, PBRM1, PCGF2, PDCD10, PDE7B, PDGFA, PDIK1L, PDPK1, PDPN, PDXK, PDZD2, PEA15, PEBP1, PECAM1, PEX19, PGF, PHF11, PHYH, PIAS4, PIGF, PIK3R5, PIM1, PKM, PLA2R1, PLAC8, PLAT, PLAU, PLAUR, PLEK, PLEKHB2, PLEKHO2, PLK3, PLOD2, PLSCR1, PLXNA1, PLXNB2, PML, PMVK, PNPT1, POLR2B, POT1, POU5F1, PPHLN1, PPM1B, PPM1D, PPP1R7, PPP3CA, PPP5C, PRF1, PRKCD, PRKCH, PRKD2, PRMT6, PROS1, PROX1, PRPF19, PSMB10, PSMB5, PSMB8, PSMB9, PSMD14, PSME1, PSME2, PTBP1, PTGER2, PTGES, PTGS1, PTK2B, PTPN11, PTTG1, RAB13, RAB14, RAB31, RABGGTA, RAC1, RAD21, RAF1, RAP2A, RASSF5, RB1, RBBP4, RBCK1, RBL2, RBM47, RBMX, RBP2, RBX1, RGL1, RGL2, RGS1, RHOB, RHOC, RIGI, RNASEL, RNF103, RPS6KA5, RPS6KA6, RRAS, RSAD2, RSL1D1, RTP4, RUNX1, RUVBL2, S100A11, SAMD9, SAMD9L, SAMSN1, SBF2, SCAMP1, SCAMP2, SCAMP4, SCO2, SDCBP, SELENOH, SELPLG, SEMA3A, SEMA3F, SEMA4D, SEMA6D, SENP1, SENP2, SENP7, SERP1, SERPINB2, SERPINB4, SERPINE1, SERPINE2, SERPING1, SFN, SFRP1, SGK1, SHFL, SHISA5, SIGLEC1, SIN3B, SIRT1, SIRT6, SIX1, SKAP2, SKP1, SLC13A3, SLC15A3, SLC16A7, SLC29A3, SLC31A2, SLC38A6, SLC43A2, SLCO2B1, SMAD4, SMARCA4, SMARCB1, SMG1, SMPD1, SMURF2, SNAI1, SNAP23, SNX13, SNX29, SNX30, SNX5, SOCS1, SOD1, SORBS2, SOX2, SOX5, SP1, SP110, SP140, SPARC, SPATS2L, SPIN1, SPOP, SPP1, SPTLC2, SPX, SRC, SREBF1, SRGAP2, SRP9, SRSF1, SRSF2, SSBP1, STAB1, STAT1, STAT2, STAT5B, STK32C, STK40, STOM, SUPT5H, SYK, TACC3, TAP1, TBX2, TBXAS1, TDRD7, TEAD1, TERF2, TERT, TES, TFAP2A, TFAP4, TFDP1, TGFB1, TGFB1I1, TGFB3, TGS1, THBS1, THEMIS2, TIMP2, TLR3, TLR7, TMBIM4, TMCC3, TMEM176A, TMEM86A, TNF, TNFAIP2, TNFAIP3, TNFRSF10C, TNFRSF11B, TNFRSF1A, TNFRSF1B, TNFRSF4, TNFSF10, TNFSF13, TNFSF13B, TNFSF15, TOP1, TOR1B, TP53, TP63, TPR, TPST1, TRAFD1, TRANK1, TRAPPC10, TRAPPC2, TRAPPC2L, TREM2, TRIM14, TRIM21, TRIM22, TRIM26, TRIM28, TRIM6, TRIM69, TRPM8, TSPYL5, TUBGCP2, TXN, TXNIP, TYK2, TYMP, UBASH3B, UBC, UBE2L6, UBL3, UBTD1, USP1, USP18, VEGFA, VEGFB, VEGFC, VGF, VIM, VPS35, VRK2, WNT16, WNT2, WRN, WT1, WWP1, XAF1, XRCC6, YAP1, YPEL3, ZBP1, ZC3HAV1, ZCCHC2, ZFP36, ZFP36L2, ZMAT3, ZNF148, ZNFX1

Column: ACEL-23-e14240-s001.xlsx-Sheet1-gene
Genes (200): ABI3, ACTN1, ADIRF, ALCAM, ANGPT1, ANGPTL4, ANKRD1, ANXA1, ANXA2, AOPEP, ARF4, ARID5B, ARMCX2, ARMCX3, ARPC3, ATP6V0C, ATP6V0E1, ATP6V1E1, ATP8B1, B2M, BDNF, BIRC5, BST2, C5orf46, CALD1, CALM2, CAP1, CCDC81, CCN2, CCNA1, CCND2, CD151, CD63, CD9, CDC20, CDKN2A, CDKN2B, CDKN3, CENPA, CENPF, CITED2, CLDN1, CLSPN, CMSS1, CNN1, COL4A1, COL4A2, COL5A2, CRIM1, CSRP1, CTHRC1, CTNNB1, CTSB, CTSZ, CYBA, DAB2, DKK1, DNMT1, DSTN, EDIL3, EDN1, EMC7, FBLN5, FBN1, FBN2, FBXO32, FILIP1L, FN1, FSTL3, G0S2, GAS6, GBP1, GDF7, GIMAP4, GJA1, GLIPR1, GSTP1, GTF2F2, H2AC6, H2BC5, HBEGF, HES4, HLA-B, HLA-C, HMGA1, HMMR, HOPX, HSPB1, IER3, IFI27, IFI6, IGFBP6, IGFBP7, IGSF23, INHBA, ISG15, ITGA5, ITGAV, ITGB1, ITM2B, KCNMA1, KRT19, KRT7, LAPTM4A, LOX, MAD2L1, MAGED2, MAP1B, MAP1LC3B, MAP3K7CL, MCTP1, MICA, MKI67, MLLT11, MMP2, MYH9, MYL12A, MYL12B, MYL6, MYL9, NEDD9, NEXN, NNMT, NPC2, NT5E, NTN4, OCIAD2, OXTR, P3H2, PALLD, PCLAF, PGRMC2, PHF19, PLEK2, PLOD1, POLR3G, PPME1, PRC1, PRDX2, PRDX4, PRSS3, PSMD8, PTTG1, PTTG1IP, PVR, RAB23, RAB32, RCAN1, REEP5, REXO2, RGS5, RIGI, RND3, RPL22L1, RPL39L, RSPO3, RSU1, RTN4, S100A11, SDC2, SELENOM, SEPTIN11, SERPIND1, SERPINE1, SHISA3, SKP1, SLC25A4, SMAGP, SNAPC1, SPARC, SRPX2, STK38L, STT3B, TAGLN, TAGLN2, TALDO1, TCIM, TGFB2, TGFBI, THBS1, TK1, TM2D2, TMED9, TMEM50A, TMEM59, TNFRSF6B, TPM1, TPM2, TUBA1A, TUBA1B, TXNDC5, TYMS, UBC, UBE2C, UCHL1, VCL, VGLL3, YIPF3, YPEL5, ZWINT
